Paper: PMC11739074 (part 1 of 2)
Gene lists read by software from the paper's tables and supplementary files (Rummagene). Names were converted to human gene symbols, whatever the organism studied; row order is not kept.

Column: Table3.xlsx-Upregulated-Ensembl_ID
Genes (1447): PFKL AZU1 ITGB1BP2 ATG16L2 LHB LOXHD1 MMP14 C1R MMP11 HPCA NLGN2 GIPC3 SELENBP1 LTF CTSK TMEM163 IGDCC4 MESP1 FAM229A CDHR1 TPCN1 UNC93B1 MYH7B FMNL1 JUN PALD1 SEPTIN4 ADGRD2 LRRC37A3 FUOM S100A6 SNPH NPB AGAP2 DNAJC4 PPP1R1B CCM2L SLC16A3 SCARA3 RASAL1 EGFR MAP3K10 TMEM52 HMG20B ARHGEF3 CRYM KCND1 AGAP9 EPCAM RAB20 HES7 ERBB3 MAP4K1 ITGA2B SLC29A2 MXRA8 COG7 HSPG2 ANPEP CCR10 PDLIM1 PIDD1 INSYN1 SGPP2 MYOM1 BLK ABHD8 APOL2 TUBA4A CCN1 KEL CEP250 PODXL2 PLCE1 SPARC G0S2 ANKRD65 ENTPD8 IFI27 SCNN1D PRAM1 MTSS1 TNS3 GABRD CDHR2 RHCE UBR4 OBSCN SLC18A3 SNX32 ZDHHC14 ADAMTS3 ODAD1 ID4 MVK ATP6V1C2 IL11RA GBP2 TAGLN DRC5 PLAUR SLC25A12 EVA1A ANKRD6 POU2AF3 CTRC ABCC8 ZNF467 ANXA11 B2M ABCA5 RGPD1 RASGRP2 DAGLB ABCA7 ZNF600 TRPM4 CYP2E1 LGALS3 VPS13D STON1 DONSON LMTK1 CFAP74 PARP9 COX17 TBC1D3I TF STEAP3 HGF LDLRAP1 OCA2 FAM13A FOXS1 FDXR CIAO3 SIPA1 TRPV2 PHYKPL RELB NFASC FHAD1 ACSS2 CYB5R2 TICAM1 APBA1 GRIP2 METTL25B ERCC2 PDE6B TFB1M CDNF PRKCD TRIM74 COLQ MYOZ2 NFRKB NSUN7 IQCN FUZ GNAS PRKCH TRIM73 RNPEP SAMHD1 FCHSD1 CEND1 TMEM63C LCNL1 FHIP2B FOLR1 ADORA1 COL26A1 TMEM63A RAD9A MSRB2 RTBDN DZIP3 ATP2A3 CYP26A1 ADGRB1 DYNC1I1 NELFCD PPM1N STARD10 IMPDH1 RANBP17 ASGR1 OFD1 ALPL NOXA1 LRRC39 RNF157 TAP2 DHCR24 LGALS9 DGKA LIF IGSF9 MYCBPAP SPINK2 RNF126 SYT2 TPM2 SLC25A1 LRP10 FLNC POFUT2 MCTP2 VSTM2L CPNE9 DUSP8 PDE9A AIFM3 MED15 FAXDC2 AGT SIPA1L1 THSD4 PPM1J RAMP2 ARHGEF28 RHOC SLC34A3 GALNT12 IL27RA COL22A1 ITGB7 SAXO3 SERINC2 ZGRF1 STAT4 DOCK6 SNAI1 KIF21B CLDN9 TRIP10 RPS6KL1 CACNA1G UNC79 OLFML1 ZNF385A PLPP2 C1orf115 CCDC136 KCTD19 PDE4A ZFHX2 SRRM3 MPI TNS2 MELTF CFAP96 LGI3 ADM EXD3 ZNF404 SPOCK2 TMEM150C PCSK4 EPHA2 ADCY5 ABCB9 CCDC146 RASA4B GAL3ST1 SPATA20 ARHGAP27 TBC1D3D RHBDL3 FAM193B JUND ABHD11 FREM1 NADSYN1 CFAP58 RARG PLK2 SCML4 RRAS GNL2 MC1R ARMH1 PTPN14 LPCAT4 DPT CIB1 PLLP ANKMY1 PTPRF PRSS35 PAGE2B RGS2 C2 SLC29A4 ACOT13 SPAG6 HIC1 CARNS1 PAQR5 SLC17A7 PLA2G4C CHRNA7 SSC5D TFPI2 SEMA3F EVA1B PROCR FLYWCH1 VILL BCL2L12 C1QTNF6 OSBPL3 INPP1 ERBB4 TMEM74B TNNI3 MAP4K2 RHBDF1 FTCD MYO1H SLC45A3 GAD1 KIF25 MLXIP NTS FURIN ZC3H12A SEMA3B ENTPD6 RAB26 HDAC5 MYL5 APOE EEPD1 PPFIA3 JUP NDRG4 STN1 FCHO1 SMO GPR156 LCP1 CHST1 LRRC36 ERFL PIK3IP1 PCSK6 S100A13 COL6A2 PMEL ELMO1 TBC1D3F CFAP157 ALPK1 SSC4D FAM234A PTK2B IRAG2 CNN2 PJVK GPSM1 RTN4RL2 PRODH OPRL1 TRAF5 TM6SF2 CORO2B ANKK1 PPIL2 GCK MAP3K6 DQX1 LLGL2 P2RX7 TBC1D3H PLXNB2 C1QTNF12 TTC21A FGF1 IRF3 NR1D1 C6 CMTM7 PSD ZNF76 IFITM2 ACSF2 FNDC11 PRSS53 METTL22 SERPING1 KCNH4 LCAT SLC26A6 ZNF554 RBFOX3 SPON2 ITPKB HSPB7 PLEKHA4 CPXM1 CCER2 INSC ANKRD9 KCNAB1 KIRREL2 CTSH ARHGAP6 TMEM143 PGF EMID1 ADAMTSL4 ZDHHC1 SRPX PRR29 SHC2 CD302 NCALD COL18A1 ADAMTS19 UVSSA UPB1 LOXL3 CCDC183 ZNF341 CELSR1 ARHGEF17 SLC4A5 BTN3A3 GSAP SAXO5 ACHE CNFN NPAS1 SOCS3 DRD4 TRAF2 LAS1L EMILIN3 HSPA4L PHLDB3 PACSIN1 PLD1 PDE8A AGER FOCAD BCL6B ITGB4 TNFAIP2 SAXO4 FEZ1 PLEKHB1 CAPS CYP1A1 WSB1 KCNJ11 RAPGEFL1 MARCHF4 KDELR3 NPAS4 OGDHL PLCXD3 ELF3 GDPD3 CACNA1E ADAM11 WWC1 TTC8 LRGUK CKMT1B CFAP69 ENTREP2 PIRT EPS8L2 FASN NTNG2 AKR7A3 CLU TARBP1 CHRNE RGS3 KCNT1 ACSL6 KRTCAP3 NTN5 TNK2 SCN1B KRT81 IQSEC3 PLCD3 IRAG1 PPFIBP2 KANK3 GRK4 SCN5A ARHGEF39 GAS2L1 SYTL3 NEURL1B PMS2 KMT5C SPMIP8 SERTM1 STRC MMAB TRPM5 UNC5A MAST1 NOS2 PACSIN3 CNKSR1 SLC4A11 DENND2D DRAM1 POLD3 MKNK1 SREBF2 GAS2L2 PLEKHH1 MEGF11 EML3 COL1A1 PLEKHD1 WHRN SYNDIG1L ARC CFAP410 FMN1 DENND1C TUBB6 FXYD7 CCDC24 SOHLH1 NICOL1 HR FKBP10 ZFP36 DLL4 ATP2B4 TMEM59L RASSF7 IFITM3 MROH7 CCDC80 SMIM10L2A SLC38A3 SLC30A3 HSD17B7 LTBP4 TXNIP POLR3GL ASIC1 LRRC20 FAM167B COL9A2 MYO1E HCN2 RASA4 NAA80 TINCR PADI2 COL9A1 COX6B2 AIFM2 PATL2 PKN3 KCNIP3 C7 RCN3 KREMEN2 SMAD3 ECEL1 SHKBP1 RNF208 TMEM31 UBE2H TLE6 EMP3 GAS6 YBX2 NPY MAP3K14 FAM228B MCAM C19orf81 NOTCH3 TUBG2 RNF152 SCN4B RHBDF2 SNX22 DLGAP4 TMEM38A ARRDC1 ZDHHC12 TOP6BL METRNL RFLNB TRIM21 SEMA4G CEACAM19 FIRRM FAM124A KAZALD1 SIX5 BMP1 GRAMD1C DDX11 ALPK3 WDR86 DUS2 WNT10B SPRY1 MUC19 REC8 NGEF NECTIN2 CST3 SOHLH2 CEP290 HMX2 ACBD4 PLA2G6 EDN2 CHRNA1 MAN2B1 NOD1 KNTC1 KCTD13 HIP1R C2CD4C TENT5A ADAMTS13 HSPA2 TMEM178A TGIF2 SLC25A10 ADGRL1 AKNAD1 TRIM54 UNC45A KIAA0040 C2orf92 CD72 CACNB1 DNM1 MMEL1 PPL KIF12 VGF FGFR1 SBF1 ZNF823 ELL2 PCOLCE2 LGI1 EPOR VWA5B2 NID1 BCKDK DISC1 SHC1 STARD9 DNAH2 CFAP92 KIAA1755 EFHD1 RAB31 WDFY2 CHD1L VASH1 DENND2A SMIM1 RASD1 NDUFAF3 SIAE CAVIN1 TRANK1 MTUS1 GSN LMBR1L LCN15 CHST8 CYP2J2 ARID5A GCKR PLEKHH2 ZNF18 INPP5D CIT CIMIP2A DNAAF3 CALCA CYBA AMY2A TNXB MROH8 SLC25A34 SDCBP2 OGFR MGLL CRLF1 TPBGL TMEM141 GLS2 LRP2BP SOX13 HELZ2 FAM181B NKAIN4 NECAB3 HERC5 B3GNT7 DNHD1 ANKS6 C1QTNF1 MOB3B DECR2 LAYN LIMS2 LRP4 PSTPIP2 DRP2 TBC1D1 CHTF18 ENO3 SHANK3 MRC2 HIVEP2 SREBF1 AEBP1 FILIP1 HID1 ANKRD33 CTSV POPDC2 RNASET2 PXDN AKR1C3 PDGFRB FSD1 DCST2 LTBP2 NMRK2 ATG2A TLE2 EFEMP2 SHISA7 FBLN2 RASL10A AGBL2 MPND C20orf204 NFATC4 TMIGD2 B4GALNT3 CLYBL ERBB2 CPT2 KCNJ8 RABL6 VSIG10 VAMP5 SLC8B1 SYNE4 P2RX4 XYLT2 GRIP1 GRIK4 EXTL1 RHBDL1 PGAM2 DUSP15 PDE8B GAL3ST4 PRRT1 PLCB2 PRPH EBF4 NECTIN4 MINAR2 TBC1D3G CHDH PRSS27 ZNF692 PTGES CLEC4F GPM6B THEMIS2 CRAT RORC DNAJC5G CCNB3 TTLL9 CATSPERG SIGLEC1 UBE3B RGS9 KIF17 WIPF3 PSD2 SOX9 PAGR1 MGAT4B CLEC2L BTN2A2 PRKCG BAALC DDB2 RELL2 FUT3 CAPN5 STAC2 ARHGEF4 EPHA8 CD177 PYGM LRRC8C ESPN DKKL1 SRPK3 CCDC78 SP110 CPLX1 TNFRSF12A MMP17 ARRDC2 PLAU PTPN3 ADAMTS9 ACTN2 GGA1 TP53I11 PRSS8 SPTBN4 DHRS3 PDLIM7 RFX5 WLS IKBKG VIPR2 TESC TBC1D31 COL20A1 ADGRB2 SLC27A6 TRIM45 CRTAC1 FGFR3 WEE2 PRPF40B OTOF MGAT5B DGKQ UCP2 SLITRK5 GMPR FBLN7 ABI3BP SPSB1 KCNK9 NGFR RALY GSS DENND3 ANO8 TEAD2 CRABP2 POU6F1 CES3 LHFPL2 SLC12A4 ASIC3 YPEL4 ADAMTS7 CACNG8 C9orf50 PTPRB TSACC HHEX INSIG1 C1QL1 KCNAB2 TNFRSF25 PNPLA7 MUC1 CARD10 TGM2 LRP5 HOXD10 TAPBP COL6A1 NRTN SLC16A11 C1QL4 TEX19 ADA DUOX2 ADGRA2 MFGE8 ARHGDIG LMNTD2 ALDOC PPFIBP1 SRGAP3 MOV10 SERPINF1 CCDC33 PYROXD2 LRRC23 YPEL3 COL4A1 AQP6 PTPRU PPFIA4 AKR1C1 ENC1 METRN AMY2B TNNT3 PTPRE RNF123 KCNH6 NGF CTSS SYNJ2 HELB LMF1 WDR19 ANKRD34A SYNPR IFITM10 COL8A2 CACNA2D3 CRABP1 PHYHIP ODAM CIMAP1C DNAJC22 COL5A1 GAK ASAP3 KAT2A LOC728743 ETNK2 ZMYM3 HEXD PLCD1 LYNX1 LRRC37A2 LMTK3 EPHB3 SUSD2 INF2 TBC1D8 NLGN3 TKFC AGAP6 ALLC MYL7 ITGB5 HAPLN3 SCX MTRES1 NDRG1 TGFB1 TBX2 CRYL1 DIP2A OAF RIGI HAVCR2 BTG2 DDX31 ATP2A1 GSDMB RND1 SGK2 LY6E SLIT2 TRIM67 CES1 PSMB9 CMTM2 LRSAM1 MICAL1 NUDT7 IDUA TMEM161A ZDHHC19 CCHCR1 ITPKA EDN3 CACNA2D2 TMEM44 INSL3 DDX60L GPR3 TNFRSF10B CUEDC1 GAA ITIH5 ACACB SNCB CYRIA PHLDA3 SGSM2 OVGP1 ARHGAP22 SDC3 RHPN1 REEP6 ZMYND12 GPR153 LUC7L NHERF2 C14orf93 MROH1 HDDC3 CLCNKA RELN RUFY4 MAP1LC3A GARNL3 HLA-E PHLDB1 NLRC5 RASSF1 GRIA3 ARRDC4 CRYBG2 GDPD5 SLC6A6 FCGBP ZMIZ2 PLXDC1 ACR DUOXA1 PYGL MTMR11 ADM5 SLC12A5 RASSF4 CALY ABCC3 CDKN1A GGT1 ITM2A GABBR2 PROCA1 SNED1 TFAP2E IER2 ENG CPA1 F10 CDK18 PAQR6 SELENOO GLA C1S TBC1D17 CTHRC1 CDH3 RIBC1 TMEM8B CSRP2 NOL3 NHERF4 DCT EGR1 TCF25 EGFL7 SYTL4 TMEM255A VWA1 SEMA3A BTN3A2 GEM HSF4 CDC42BPG CSF1 GDF7 COL27A1 ITGA7 PIGZ FNDC5 DHRS1 CD82 GSTM2 MLXIPL PRRX2 NAB2 L3MBTL1 C16orf86 INAVA SELENON RASD2 MAST2 CHEK2 HLA-C MISP IFT122 LINGO1 GPR162 NR4A1 HAPLN2 AKAP8L RGS10 TMEM54 FHOD3 ICAM1 CLSTN3 CCDC18 CORO7 RNF213 TSPAN15 TSPAN8 RGL3 DOC2A CNTROB TBC1D3K CCDC61 USH1G SH3BP1 DLG2 TMEM225B GFPT2 TJP3 CILP2 PDZD7 PRELID3A GIT2 SALL4 SPATA7 LARGE2 SLC18A2 SH3TC2 TNNT1 TTYH2 VEGFD ANKRD24 BMF PTH1R TSPOAP1 CYP26B1 TESMIN SLC25A35 CILP TMEM256 PPP1R13B IFI6 LRRC37A TMPRSS13 LEF1 MEGF6 ATG4B NFKBIE HHIPL1 GIPR MMP2 TOX2 INTS4 DLL3 C4A GLI4 LRRC10B FNDC10 PSMB8 SEL1L3 JAK3 ITPR3 ZNF480 FGFR4 WNT6 SLC6A1 HTT MYO15A SPATA18 MYO15B LYG1 PPP2R5B GGTA1 MYRF PIWIL2 ATP1B2 PHF19 CFD LDLR BTN3A1 AMY1B BOC TEAD3 PTPN18 PREX1 PXDNL MYO7A ISG15 TBCD OSBPL5 GRIN2D C2CD2 SERTAD1 NIPAL4 TRIM7 CUL7 CLDN4 SNAPC4 FZD9 TCF7L1 NKD2 CNN1 CAMK2B COPZ2 ARHGAP30 SULT1C4 LAMA1 LOC400499 WDR62 OLFM2 WDR27 TGFBI HLA-DMA ZNF83 GRIN1 NOTUM BCO2 TGM1 ACYP1 ZNF883 CCL2 CA11 CMBL BAIAP2L2 SEMA6B RBPMS2 GPC3 QPCT TMEM35A REXO5 ACTN4 EML2 AP1G2 PGGHG ROBO3 MISP3 MAMLD1 EPHX2 ARMC12 ZFR2 CORO6 RYR1 SPTB ST6GAL1 PLPPR3 SLC37A1 NINJ1 PLCH2 GLB1L2 DGKD DHX58 DEF6 FBF1 PLXND1 TAP1 HK1 ZFYVE28 LRRC56 TMC6 NUDT8 IGFBP4 C11orf96 MSX2 LRRN2 CAMKV TTC12 ACTA2 S100A4 AKR1C2 PPARG GSTM4 IFT172 FBLIM1 OCEL1 SH2D3C IGSF8 DNAI1 THBS4 CERCAM RRBP1 BST2 CKMT1A EMP2 ATP2B2 DTNB IQSEC2 TRPT1 LECT2 CEP162 RTTN MPP4 SLC2A4 AARS2 SHFL COL11A2 AHNAK2 KCNN1 MVP SLC9A5 ABCC9 RAB11FIP5 HLA-B GPC4 STXBP2 ATP8B3 NR6A1 GLIPR2 ABCG4 KCNIP2 GRAMD1B GPAT4 UBA7 TAGLN2 GPBAR1 GDF15 AGPAT2 ADAM15 NEIL1 NPAS2 RDH16 VWCE ODAD3 SFRP1 RGMA BDH2 SLC67A1 PCSK2 ABCC6 NDRG2 LGI4 TBC1D3E IGSF1 USP40 HS6ST3 CAPS2 CHRD ABHD15 SPHK1 CPS1 ANKRD33B PPP1R13L DHRS12 CAPN12 FANK1 SEMA6C SCARF2 CGB7 IL13RA1 RAD52 FSTL3 UACA ZNF296 ACE BATF3 C1QTNF4 COL7A1 ADSS1 ANO9 DEPDC7 PTGR1 CA12 PPIC NID2 ATG4C SCART1 GNG7 LRFN1 MFNG SSH3 FAH MDFI ABCB4 LBH TBC1D3 TMC4 IL32 CCT6B KIAA0513 PDIA2 NAALADL1 TBC1D3L EPHB4 COL4A2 WNK4 TRAPPC6A IL17RC SPTAN1 STK17A PRKD2 TM7SF2 PIGL SLC6A12 MAPKAPK3 SYCE1L PXDC1 LMO2 GPRC5A KRABD3 FZD4 RPS6KA1 INSM1 IL17RB XPNPEP1 RCCD1 GRB14 LTK SEMA4A PTPN5 GALK1 TMEM229B ERCC6 GGT7 TRIM47 WAS CD248 TBC1D25 INPP5J TBX4 ZNF438 NRIP3 ALS2CL NOTCH1 PPP1R3B PLEKHG5 MAPK15 GSTM1 NFKB2 HOMER3 LAMA5 SLC7A10 RIN1 ICAM5 SMTN LAMB3 PLEKHO2 PTGER1

Column: Table3.xlsx-Upregulated-Gene_symbol
Genes (1457): PKN3 FSD1 GPC3 CPA1 MYO1E FILIP1 GIT2 PLEKHG5 PLCXD3 MT-ATP6 AMY2A DRP2 C6 DLL4 EPOR ATG4C CTSS SNPH PTPRB DECR2 TBC1D31 TPBGL SCN5A PIRT BOC CLYBL TKFC KAT2A RNF123 TLE2 PLPPR3 TRIM7 UNC93B1 UVSSA ERBB3 TRIM47 ANKRD34A MVK STN1 C16orf86 SELENON TNK2 IL11RA PSMB9 GARNL3 KAZALD1 RTBDN PPIL2 ZNF341 ATG2A DENND2A LOC102724197 RGS2 LHB NRIP3 TTC21A GPRC5A AARS2 CA11 PRPF40B RELB SSC4D ARMC12 MMP11 MTUS1 ABHD15 CAPN5 CLDN4 TGIF2 TBC1D3G ACBD4 CCDC146 HELZ2 CGB7 BMP1 MCAM GDF7 SIGLEC1 HAPLN3 HOXD10 CILP RHBDF1 ADORA1 SYNPR SREBF2 CCER2 HDDC3 UACA WDR86 KIF21B CCT6B SNX32 ARHGEF3 OVGP1 PTGR1 SOHLH1 USH1G CPS1 PGAM2 CTSK TAP1 LLGL2 NAA80 GLB1L2 MED15 MLXIP NUDT7 OSBPL5 TBCD GGT1 EPCAM MMAB PROCA1 PAK6 KREMEN2 ITPKB SLC7A10 TBX4 RASD1 MGAT5B SHC2 NFATC4 CDK18 CEND1 CMBL LMF1 SEMA6B FOLR1 TNFAIP2 TMEM74B STXBP2 TNXB GAS6 ARHGEF4 SLITRK5 HS6ST3 AGBL2 L3MBTL1 RTN4RL2 PDGFRB KIF12 LARGE2 POLD3 NAALADL1 TMEM35A ARRDC2 TGFBI GPBAR1 ACYP1 TTC8 COL4A2 CRAT USP40 PCSK2 DNAJC4 SIX5 ERBB4 EVA1B NGEF TUBA4A HIC1 LRFN1 COL22A1 UNC45A TRIM54 INF2 ALPL LCAT AIFM3 CACNA2D3 BAALC SHKBP1 IDUA RGMA AQP6 SEPTIN4 RUFY4 ARHGEF28 GRIA3 TBC1D3K CELSR1 BST2 SLC29A2 NICOL1 CAMKV NMRK2 CDC42BPG PLPP2 PPL TOP6BL CIMIP2A ACACB DRD4 KRABD3 CCDC33 ZNF296 MUC19 NBL1 FAH PCSK6 HSPB7 MYO1H CES1 TMEM31 CACNB1 ZMIZ2 RGL3 PLA2G4C COL8A2 GRIK4 LECT2 ZC3H12A RHBDL3 METRNL NR4A1 NPAS2 PIK3IP1 ESPN SMAD3 PATL2 RAD9A METRN INSIG1 ATG4B PTPN3 SYNE4 ARHGAP27 CACNA1G ELMO1 ELF3 TRPV2 CCDC18 CD72 C2CD4C FXYD7 CUEDC1 MC1R OFD1 INSYN1 NUDT8 TSPAN8 DRAM1 MT-CO1 ACSS2 KCNAB2 LOXL3 ASIC1 MPP4 ZFHX2 TFB1M TESMIN OGDHL GFPT2 PHLDB1 NGFR ADAM15 ITGB5 NFRKB SMIM10L2A PAQR5 LCP1 SELENOO PADI2 GAS2L1 FUOM NECTIN4 ODAD3 PHYHIP CRLF1 XYLT2 PPFIA3 TRIM45 PTPRF DISC1 TFAP2E C2orf92 AGAP9 RABL6 PTPRU HERC5 PRSS35 CDKN1A PTPN14 DZIP3 CORO2B SLC29A4 VPS13D RPS6KA1 SLC4A5 SAXO5 PTPN18 EPHB4 NID2 DUSP8 PPM1J CCHCR1 TMEM225B LRRC37A3 SLC38A3 NELFCD CTHRC1 SLIT2 MEGF11 CPT2 ADGRL1 IQSEC2 LTF ZNF18 FLYWCH1 FOXS1 AEBP1 TPM2 KIAA1755 SLC25A1 SLC67A1 ARHGAP6 PAQR6 NPB INTS4 CIMAP1C GABRD ATP6V1C2 GSTM1 MROH1 CLDN9 RELL2 FEZ1 CACNA1E BTN2A2 OLFML1 DONSON KCNIP2 VWA1 ICAM5 TBC1D1 NFKB2 PYGL SGSM2 IL27RA CHRD TMEM256 MAST1 ZNF692 C19orf81 OPRL1 ICAM1 ADM CEP290 PAGE2B DDB2 NOTCH3 RASA4B CERCAM CAPN12 TNS2 ATP2B2 RASA4 GPAT4 ALPK1 AKR1C3 PLD1 LMTK3 C1R OLFM2 TNNI3 SCN1B GNL2 PYGM ALS2CL PHF19 TRPM4 LUC7L SSC5D POU6F1 HEXD DUOX2 CAPS CACNG8 BTG2 CD302 MROH8 ABHD8 NHERF2 CYBA NAB2 ATP2B4 SOHLH2 CHD1L COPZ2 MYOM1 ZNF385A LAMA5 EDN2 GRIN1 RARG IER2 SDC3 DOCK6 GSN ITGB4 GIPR IFT172 VASH1 PLK2 ENTREP2 BTN3A3 ECEL1 FAM228B CARNS1 GBP2 KIAA0513 MOV10 HSPA4L ASIC3 PSD2 NHERF4 SPRY1 NOS2 LRP5 CYP2E1 LRRC20 COL1A1 KCTD13 LMNTD2 TMEM8B BMF PRELID3A FMNL1 TCF25 STARD9 TMEM141 EXTL1 B3GNT7 STK17A SUSD2 FREM1 HID1 ZNF554 PYROXD2 SRRM3 FNDC11 SCML4 MAP4K1 NPAS4 IKBKG PRKCH INSL3 TMEM161A EEPD1 IGSF1 RHPN1 PRODH FAM193B ZGRF1 ALPK3 KMT5C LRRN2 MYL5 CLSTN3 CEACAM19 GRAMD1B NGF UPB1 COL11A2 IRAG2 PLEKHA4 FDXR IRAG1 SEL1L3 CCDC136 TUBB6 ARID5A PTGES ODAD1 AGT GLI4 NTN5 ZNF404 VGF FUZ TNFRSF25 ANPEP JUN SRPX TM7SF2 ATP2A3 ETNK2 CCDC183 CRYL1 CNTROB SPATA18 SEMA3F LIF RHCE ASAP3 SEMA3A MISP3 C1QL4 TRIP10 AIFM2 LTK MT-ND6 RFLNB HHEX LRP2BP THBS4 TNNT1 GSS ERBB2 TMEM44 GAK GNAS TMIGD2 CTSH TUBG2 AP1G2 TBC1D3 PTH1R COX17 TAGLN2 GRIN2D SMO PJVK COL6A2 CNFN TM6SF2 GRB14 SCN4B NPY SPATA20 LAYN FIRRM CMTM7 MAP3K6 MPND TGM2 RASGRP2 PLEKHH1 BTN3A2 SFRP1 PROCR TF SHC1 CHRNE LRSAM1 BLK IQSEC3 INPP1 APOL2 VILL BTN3A1 WHRN CIT RFX5 MINAR2 NDRG4 ITPKA DDX11 TTC12 MICAL1 PRSS8 VSIG10 IRF3 CD177 ANKRD33 DKKL1 CORO6 C2 PDIA2 EFEMP2 GIPC3 NOXA1 ADM5 ID4 SOCS3 ENTPD8 NRTN TBC1D3H UCP2 SPON2 SLC45A3 ELL2 TBC1D25 GAL3ST1 GSTM4 CATSPERG CTSV STARD10 FURIN AZU1 POU2AF3 ADAMTS19 DUS2 ZNF600 NTNG2 RND1 PIWIL2 GSTM2 ANO9 LY6E MAP3K10 GPC4 SCARF2 CHEK2 AGAP6 LDLR LMO2 LIMS2 VSTM2L MAPK15 CYP2J2 RPS6KL1 MYH7B WNT6 LGI1 RGPD1 CCDC61 PTGER1 MMP14 IQCN SPINK2 EBF4 TFPI2 ALLC ZMYM3 MTMR11 RALY KCNH4 POPDC2 NR1D1 SLC8B1 GDPD5 LTBP4 RDH16 ITIH5 C7 C1QTNF4 DCT LRRC37A C20orf204 EPS8L2 PGGHG THEMIS2 HGF HSD17B7 LEF1 RIGI METTL25B MMP2 ADAMTS7 ZNF823 SERPINF1 GLIPR2 DLG2 DHCR24 SOX13 LRRC36 GRIP2 PRKD2 LRP10 CRYM MGAT4B PHLDB3 WNK4 LAMB3 REC8 LINGO1 PPFIBP2 DLGAP4 SYCE1L CD248 KRTCAP3 FKBP10 BCO2 SERINC2 TMC6 RAB26 LRGUK VIPR2 HTT SCARA3 RNF126 HMX2 CCNB3 TMEM63A GPSM1 FHIP2B ZDHHC12 ARHGEF39 ITGA2B RASSF4 ABI3BP ADGRD2 ACE SGK2 ANKMY1 ST6GAL1 ALDOC GPM6B LPCAT4 PRR29 KCNAB1 AKR7A3 SCNN1D MMEL1 CNKSR1 HSPA2 CFAP92 SLC25A12 AKR1C2 POLR3GL CLU SREBF1 TRAF2 CHRNA1 ZNF76 MT-ND5 CCN1 ANO8 DLL3 EMILIN3 GMPR PTPN5 NDRG2 COLQ MTSS1 SIPA1 SALL4 DUOXA1 CPNE9 NEURL1B ENG CFAP157 SAMHD1 DEF6 CORO7 ADAMTS13 MAP4K2 SPMIP8 HELB RYR1 STRC FBLIM1 RASD2 P2RX4 KEL SNED1 CD82 RRAS ACHE TMEM255A RAMP2 FGFR4 FAM181B TMEM178A WDFY2 ACSF2 ZNF438 CHST8 PLXND1 GRK4 FAM13A HK1 ANXA11 DHX58 CFAP58 LMTK1 ANKRD24 KNTC1 PAGR1 RCCD1 RHBDF2 FSTL3 SLC18A2 CFD DYNC1I1 GRAMD1C DOC2A AKR1C1 ARC KCNT1 PLXDC1 TRAPPC6A SMIM1 ANKRD9 CIB1 TMEM150C C11orf96 KIF17 CYB5R2 CCDC78 RTTN UBE2H FAM234A RGS3 FAM229A SHFL SPTBN4 NECAB3 C14orf93 AGAP2 S100A4 SELENBP1 FGF1 SDCBP2 LRRC37A2 LAS1L MYOZ2 CFAP74 IGFBP4 DNAAF3 EML2 ZNF467 GGTA1 GAA IFI27 RNPEP CYP26A1 TBX2 C1QTNF12 CRTAC1 GRIP1 TRPT1 MAST2 HLA-B GALK1 LCNL1 LRP4 ABCA5 AHNAK2 RNF152 COL9A2 COL26A1 PACSIN3 PDE6B COL20A1 FTCD PLCH2 GDF15 ABCC6 CSRP2 MLXIPL BCKDK IL17RB PGF TBC1D17 MEGF6 MVP CFAP96 TRANK1 ACTN2 RBFOX3 HCN2 SYTL3 TBC1D3L ZDHHC1 COL18A1 MAP3K14 PLCD3 HSPG2 HHIPL1 BCL2L12 ERCC2 SLC27A6 PLEKHO2 ARHGAP30 SLC12A4 BDH2 CEP250 DGKD ACTN4 PRAM1 ARRDC1 MOB3B PPP1R13B INPP5J TNNT3 YPEL4 SNAPC4 HLA-DMA CFAP410 VWA5B2 MYO15A C9orf50 ARMH1 FMN1 CNN1 FOCAD PIDD1 RGS9 NID1 PFKL PPP1R1B SNX22 OBSCN TLE6 IFITM2 LYNX1 RCN3 SRPK3 SLC6A12 ATG16L2 EDN3 FAM167B SLC37A1 TMC4 IL17RC TMEM59L MROH7 PODXL2 CCDC24 NPAS1 VEGFD PREX1 FAM124A TRIM21 FHAD1 COL4A1 NOTCH1 FBLN7 MT-ND4 SEMA3B PLEKHD1 GGT7 HMG20B SLC2A4 TEX19 MUC1 PALD1 RELN SOX9 RAB31 RHOC SIPA1L1 WDR27 AGER CHDH NLGN2 LGI3 TEAD3 PXDC1 LRRC23 VWCE MISP ZFR2 MAP1LC3A FGFR3 DENND3 MYCBPAP NOL3 EGFR CST3 DHRS12 PLCD1 ANKK1 TOX2 CCDC80 SYT2 TMEM163 CDHR2 DEPDC7 RAPGEFL1 MRC2 GPR3 ROBO3 PMS2 TENT5A DAGLB ITGB1BP2 SH2D3C FCGBP SLC25A34 INSC SSH3 TMEM143 CLCNKA SBF1 COX6B2 DHRS3 RAB20 KCNN1 TMEM54 LOXHD1 PARP9 CYRIA STEAP3 EPHB3 MFGE8 DNAI1 GDPD3 WEE2 DNAJC5G OTOF ADGRB2 NSUN7 CARD10 PCOLCE2 TP53I11 SEMA4G FBF1 COG7 SULT1C4 JAK3 MAPKAPK3 PHLDA3 EMP3 LRRC10B TTYH2 PRPH LYG1 MMP17 WDR19 KANK3 SYNJ2 ENO3 INPP5D PPM1N SPARC G0S2 CRYBG2 PLLP STAC2 XPNPEP1 PRSS27 SPTB PSTPIP2 APBA1 POFUT2 OCA2 COL5A1 NKD2 SPATA7 PDLIM1 ZNF883 TAPBP MFNG PMEL TGM1 EMID1 PSMB8 PRKCD SMTN SPSB1 GAD1 HAVCR2 AKNAD1 C4A LDLRAP1 LGALS9 P2RX7 RGS10 CCR10 RRBP1 INSM1 CKMT1B HSF4 GLA ABCA7 NR6A1 SYNDIG1L CCL2 MARCHF4 KCND1 TSPOAP1 LRRC39 FGFR1 STON1 IGSF9 NTS RASAL1 THSD4 DUSP15 SPHK1 CYP2D7 KCNJ8 KIAA0040 MT-CYB ERCC6 PTPRE NLGN3 EGR1 NOD1 SERPING1 LMBR1L LGI4 GALNT12 TSPAN15 PRRT1 TRIM67 ABCB4 GPR153 CILP2 SLC25A10 GPR162 TRAF5 SHANK3 HPCA UNC79 CPXM1 RNF157 DQX1 ACSL6 TINCR CDH3 TAP2 PPP1R13L DENND1C ZFP36 YBX2 LRRC8C GSAP ZFYVE28 PRRX2 RASSF1 PDZD7 CLEC2L ACTA2 IGSF8 SLC30A3 ATP2A1 FZD4 ADAM11 ZDHHC19 IFITM10 BCL6B TNFRSF12A GLS2 MSX2 SPAG6 PDLIM7 CHRNA7 KRT81 MT-ND4L CYP1A1 RNF213 ENC1 KIF25 SHISA7 ANKRD6 PSD JUND BATF3 PLAUR TPCN1 RIBC1 VAMP5 DENND2D PLAU PXDNL PNPLA7 OGFR SLC16A3 ZNF480 SEMA6C RIN1 COL6A1 MYO7A HR PPFIBP1 ODAM TBC1D3D DGKQ ZMYND12 B2M NINJ1 ADA EPHA2 SPTAN1 ABHD11 SLC12A5 DNHD1 MYO15B ARHGEF17 TSACC AGPAT2 CSF1 DDX31 MYL7 MELTF WNT10B CRABP1 ABCC9 LHFPL2 FBLN2 NDUFAF3 TXNIP IL32 PRKCG PXDN ADCY5 ABCG4 EPHA8 TMPRSS13 C1QTNF1 SAXO4 EMP2 DNAH2 FANK1 DNAJC22 UBA7 FUT3 FCHO1 CHTF18 MGLL GAS2L2 TNS3 SNCB SLC17A7 ANKRD33B PIGL STAT4 ADAMTS3 ATP8B3 HLA-E HAPLN2 TRIM74 PHYKPL NCALD CUL7 CAMK2B C1orf115 DHRS1 ADSS1 WDR62 GSDMB TBC1D3I AMY1B RBPMS2 F10 TRIM73 BAIAP2L2 SH3TC2 TMEM52 SH3BP1 PLEKHH2 FNDC10 FCHSD1 RHBDL1 COL27A1 NFKBIE CLEC4F FZD9 CDHR1 ENTPD6 SRGAP3 CTRC CAVIN1 CEP162 DNM1 EGFL7 HOMER3 NKAIN4 MTRES1 EFHD1 TTLL9 CHST1 CAPS2 TRPM5 SGPP2 RORC KCNIP3 FASN GABBR2 ISG15 MXRA8 ITM2A NLRC5 TNFRSF10B REEP6 MSRB2 ADGRA2 ARHGAP22 WIPF3 RNF208 TEAD2 WAS LTBP2 MAN2B1 PPFIA4 DDX60L ANKRD65 ABCC3 HIVEP2 TBC1D3F PDE8A OAF SNAI1 CCM2L CRABP2 CMTM2 KIRREL2 PPP1R3B ITGA7 APOE FHOD3 C1QL1 CALY GNG7 WSB1 HDAC5 FAXDC2 TMEM229B CFAP69 ADAMTS9 SYTL4 PCSK4 MPI DTNB CNN2 SP110 IMPDH1 NIPAL4 PLEKHB1 ADAMTSL4 GCKR UNC5A EML3 PLA2G6 OSBPL3 ADGRB1 CACNA2D2 C2CD2 OCEL1 IL13RA1 CIAO3 YPEL3 HES7 KCNH6 PLCB2 WWC1 SLC34A3 ABCC8 ANKS6 CES3 TGFB1 NADSYN1 RASSF7 CPLX1 LRRC56 TBC1D3E AMY2B S100A6 ATP1B2 NOTUM ITGB7 KDELR3 DIP2A SEMA4A SERTAD1 MDFI RAB11FIP5 NECTIN2 LBH KCNJ11 TMEM38A GAL3ST4 MKNK1 ARHGDIG CALCA TBC1D8 ACR GGA1 PDE4A CDNF SLC16A11 UBE3B EXD3 MCTP2 TICAM1 PTK2B COL7A1 FLNC ASGR1 ZNF83 RANBP17 SIAE IFITM3 S100A13 TESC TAGLN NDRG1 SLC25A35 INAVA DCST2 PACSIN1 PDE8B ABCB9 PRSS53 SLC6A6 RAD52 RASL10A TCF7L1 METTL22 PPIC JUP KCTD19 TMEM63C SPOCK2 KCNK9 QPCT IGDCC4 LGALS3 HLA-C ITPR3 PLXNB2 UBR4 MAMLD1 WLS IFI6 TARBP1 GEM LAMA1 CA12 ZDHHC14 DPT NFASC REXO5 DRC5 EVA1A SERTM1 RNASET2 DGKA H2AC19 PPARG C1S LCN15 IFT122 SCART1 PIGZ MESP1 B4GALNT3 SLC9A5 C1QTNF6 EPHX2 CYP26B1 ACOT13 COL9A1 GPR156 SLC4A11 AKAP8L PPP2R5B MT-CO2 SLC26A6 NEIL1 SLC6A1 SLC18A3 MYRF H2AC18 TJP3 ARRDC4 FNDC5 PDE9A PLCE1 SCX CKMT1A GCK HIP1R

Column: Table3.xlsx-Downregulated-Ensembl_ID
Genes (1387): HELZ SLC30A5 ADAM10 ABHD13 RPP40 RCOR1 FZD5 FAM169A CCNC SPPL2A SLC7A11 FAM171A1 DCAF10 GBE1 SLC30A7 PACC1 C5orf24 ATP2B1 CLTA TRIM2 PLEKHA1 BAG4 PYURF PDIA3 ADH5 CMPK1 ST6GALNAC5 PM20D2 UTP25 LRRTM4 IMPA1 CHMP2B TXNL1 SEC63 LPGAT1 ZDHHC20 CCSAP MOSPD1 XBP1 TCTA LRIF1 ATP6V1G1 CAMSAP2 GULP1 RDX MPC1 PFDN4 SMDT1 SERP1 PRLHR STAM2 ATAD1 ST13 PRRC1 GOLIM4 MRPL54 PPP1R2 DERL1 EIF1AX PPIL1 RFC3 TASP1 RAB21 MYO5A RICTOR PSMF1 FSD1L CSDE1 BNIP3L BRAF TAOK1 RRN3 CDKN1B CPD TM6SF1 GRIK2 THAP10 PPIL4 NXT2 HNRNPA3 GLRX5 GABRB3 NIN POLR2M ITGB8 TMEM168 ZNF664 MTPN RPL9 CSGALNACT2 IKZF5 EXOC6 USP38 DRGX RMND5A APPBP2 SLAIN2 SHMT2 KBTBD6 NDUFAF2 DLAT SLC30A9 CNGB1 HSP90AA1 RNPC3 EIF1B MAP4K3 PRKAA2 ABCB10 KHDC4 LEMD3 CEP170 IDH1 PARP8 CDH15 SLC6A9 HDX RBMXL1 KHDRBS1 TMEM126B ODC1 CTBP2 UGGT1 NELL2 SLC25A40 PHGDH DMD ETV1 ACAP2 RSBN1 ZBTB14 FLRT3 LZTFL1 CILK1 FBXO45 SLC19A2 SLC25A33 SIAH2 BEX2 RRP15 SOCS6 RB1CC1 RASAL2 MAP3K7 NDST3 CDK17 UBIAD1 ZNF639 LIN54 ADAMTSL2 PAQR3 ZBTB26 PPM1B KLRG1 PEG3 LRCH2 DIP2B BMPR1B GFPT1 TSTD2 TMEM50B TMX1 EDEM1 CFAP97 JADE3 RPE SYT14 EXOC8 HYCC2 WASF1 SMYD2 KLF12 GFM1 MTMR6 POU3F3 SINHCAF TRUB1 OSTM1 RNF139 HK2 RPS6KA3 NECAB1 SDHD TFAM FOXN2 MED20 CRPPA ATF5 RNF20 FPGT BACH1 TSC22D3 UBTD2 MAD2L1 SEPTIN7 MBTPS2 HOOK3 ETS2 KLHL28 NPY2R GRPEL2 TRAM1L1 SRP72 SOCS5 TSPAN12 CDK5R1 CCPG1 SMC2 CNOT7 TADA1 CARF MEX3B RSL24D1 ESCO1 ARFIP1 ZNF207 DCAF17 PSAT1 KHDRBS3 RUNX1T1 NDUFB5 KBTBD7 SNRK RGMB TSC22D2 SEC23B SLC7A5 ZBTB2 NIBAN1 UBE2B BORCS7 LEPROTL1 SLC35B1 BOD1 PLEKHF2 TOX ATG12 ACBD3 UBE3A VCPIP1 STS MCFD2 FAHD1 FAM3C ARL6 SLC35A5 C6orf62 SGPP1 AP3M2 ZNF180 PKN2 DOLPP1 MED30 TMEM161B EIF3A BCL10 PAFAH1B2 KLHL15 GOLGA7 CEP41 PIGA RAP1B NDUFB7 CAPN7 SKIL APOOL NAP1L3 ACTR6 CTSO CNIH1 MSANTD4 RWDD4 RCOR3 PLPP3 SH3GLB1 ABCA12 RHOBTB3 RPS7 CBX3 B3GNT5 RBM27 VCPKMT MYNN PPIB SPTSSA ALDH6A1 TRAK2 SMAP1 HACD2 LINGO2 RSBN1L TTC33 CEBPB HDGFL3 SRSF2 EIF4EBP1 PXYLP1 TNFRSF19 EEF1E1 TOMM20 PTMA RBM3 SLC40A1 PANK3 TAB3 TOP1 TMEM41B TADA2A CRBN TMEM209 UBE2W EDIL3 TM9SF3 TMEM192 ZDBF2 SYPL1 RNF2 XRCC4 CBLN2 SRP9 TMCO1 TMEM128 M6PR EXOSC6 VAMP7 BTG1 USP37 LRP12 BICD1 CDK6 LTN1 RELCH BDP1 PPM1A DICER1 HSD17B11 TMED2 MIB1 SP4 PARPBP GMCL1 MFSD6 NDUFB9 THAP12 ARMCX5 RAB1A SLC7A1 SENP7 KDELR2 CIAO2A NAB1 RNF141 CCNG1 ELK4 MRPL30 DNAL1 ESRRG KLHL20 CD163L1 CCNG2 SNX30 TNPO1 SLC44A1 UTP14C GLRX3 MIS12 NRAS MFAP3 ZMYND11 PDHX TRMT61B CLDN12 GNA13 NIPSNAP3A CNNM2 N4BP2 RPN2 EPC2 PGGT1B PPP1R9A ZNF644 TRAPPC13 MAGI3 SEL1L MAP6 YWHAB LIN7C ZNF697 RNF13 TIMM8B NUS1 SPCS3 MED8 ANKRD50 CREB1 PHOX2B ETV3 AGGF1 ASXL3 SLC38A1 CYB561 SMAD4 CBLN4 PCGF6 TMEM45A BLOC1S6 NEK7 YAF2 CDKN2C AKAP11 METTL9 PHACTR1 MTMR4 UBE2QL1 TES IPO7 UBA3 VBP1 TMED5 NMD3 ALG12 MBNL1 PHIP PPP4R3B MBTD1 AP3S1 CERS6 ASAH1 KCNJ2 INSM2 EIF5 SGTB FUBP1 PEX2 RAMAC PPP3CA NEDD9 NHS PREPL MAT2A GTF2A1 UNC50 PHTF2 UGDH STARD3NL CRISPLD1 GZF1 SNX19 BTBD10 CEP20 STAG1 NIPAL2 MTMR2 RUFY2 PEX12 STRAP PPIP5K2 AFF3 QKI EGLN1 DBH CD164 BOD1L1 PCMTD2 TRNT1 JMY CREBL2 CRELD2 DNAJC6 ERAP1 POLR2K TWSG1 DNAJC3 GHITM RCBTB2 ZDHHC17 LUZP2 GABPB1 PHF6 PRNP SCAMP1 NAA30 CCDC91 UBE2J1 SERP2 EXOC5 C1D SPIN3 HSPA9 ANKIB1 ZBTB35 LDAH SEC23A BZW1 VKORC1L1 BCLAF1 YIPF4 TAF1A MARCHF7 AZI2 SIAH1 DDX3X GALC CREBZF RTKN2 RNF138 PEX5L RNF187 PCNP LYRM1 VSTM2A AKNA TCF12 CABP7 STT3B MAP3K2 ZNF300 C11orf58 XYLT1 PYGO1 AP1S2 ZNF804A IER3IP1 HUS1 ASTN2 TAF9 MTARC1 RAB14 RLIG1 GNPDA2 RAP1GDS1 CPEB2 KIDINS220 PROX1 MRPS35 PHF20L1 SLAIN1 CEP85L ZMPSTE24 LAMP3 TP53I3 BFAR BCAP29 ZNF92 NUP43 TUSC3 CAAP1 BROX FBXO28 OGFRL1 KCNJ9 C21orf91 CHML PPP1CC ZXDB CLTC POU3F2 KANSL1L HSP90B1 RPS6 MORF4L1 KPNA3 KCTD15 PDIA4 PRMT6 BNIP2 RCBTB1 NT5DC1 SELENOK UBR1 ESF1 TMEM106B ACTR2 SARS1 UBXN2B COPS2 NRBF2 UHMK1 TAF9B HIPK3 CEBPG BLTP3B YARS1 G3BP1 BICRAL PIGM NHLRC2 MTHFD1L CDC73 BRMS1L SUMO2 GNAQ EFNB2 ZNF518A KLF15 PPP1R15B DPYD GPR27 CDC42SE2 LIN37 DUSP12 EEF1B2 HNRNPR RCN1 DNAJB9 ARB2A NEK4 BTBD1 CARD11 ATF6 ZNF594 BMPR2 FMR1 PMAIP1 HOOK1 DPH3 CPOX NXPH1 SLC3A2 YTHDF3 UGP2 H2AC25 ATF2 ADAM9 TMEM179 RSRP1 PIP4P2 RBBP4 SETD7 STK26 TMEM38B CHD9 TVP23B THAP1 MRPL1 RC3H2 AFTPH SACS CBFB KCNT2 ENOPH1 SRPRB CRY1 ENTPD7 RNF11 UFM1 VSIG10L2 BCLAF3 SERPINE2 PGAP1 CNTN6 DNAJA1 ALKBH8 ARID4A MFSD1 PPA1 DESI2 HSPA13 OSGIN2 RIOK3 ARHGAP5 PRPF18 ERLEC1 BMI1 SLC2A13 ACTR3 CSTF2T ANAPC10 TMEM64 CLIC4 BEND6 CSRNP3 C6orf120 CLK4 GNA12 DCP2 FAM161A HECTD2 GSKIP PPP2CB FNIP1 GOPC AGPAT5 FNDC3A PPP1R12A ATP2A2 MINDY2 RAB10 SLC35D3 TFRC AP1AR ASIC2 EPRS1 COPS5 NDUFAF4 LNPEP BCAT1 HSPA5 HIPK1 MTHFD2 CLNS1A ANKRD46 PTGFR CHGA RAD21 RFK MAGEA2 KLF3 LAMTOR3 RPF1 SLC30A6 MTDH SPCS2 GDF10 DHX15 THSD7A RHOQ LAMP2 RFX3 SPIN1 EIF4G2 ACTR10 FAM171B IGF2BP3 OSBPL8 RPS6KA5 RAD51AP1 DYNLT2 CLN6 RCHY1 ZNF655 GGH DDR2 PCK2 MTG1 MOSMO EAF1 FBXL3 TMEM165 SLC30A1 AKAP5 GOLPH3 FMC1 TRPC1 FNIP2 GON7 DNAJC16 PC PFN2 MED31 NOL4 MT1F ZNF711 MAPK6 KIAA0825 SMAD2 CHAC1 ZHX1 TMED10 ZNF148 RETREG1 ELAVL2 PDE10A PDIK1L LMAN1 RB1 RFX7 ZNF736 NAPEPLD DNAAF2 ZNF181 NEFL NUFIP2 RBM12 SCAI ADO ZNF780B FBXL2 NECAP1 DCK ERRFI1 TMED7 PAK5 SLC5A3 ATAD2B PRDX3 KIAA1586 SP3 PHF5A SRSF6 PLCL1 VPS26A STC2 BAG2 TSLIG2 VEZF1 TMPO RTN1 TMEM135 KLHL9 PARD6B COA7 CUL4B GLCCI1 MGAT2 SPOP TMEM170B ZFP91 RBM7 ROCK1 DNAJB14 ALG10B RAB33B ARL8B HNRNPC CGGBP1 ZYG11B IRS2 EID1 USP16 PIK3R1 G3BP2 SGMS1 FBXL17 ZNF800 RAB8B SACM1L SDF2L1 DYRK1A PTGES3 LYSMD3 GABPA ZFAND2A LIG4 PNMA1 ZNF680 TXNDC15 ITGB1 ZFAND1 GPR173 BBS10 OTUD6B SEPTIN10 NR3C1 CTDSPL2 FAM161B NUDT21 MAP9 TMEM65 MAP2 TM9SF2 DENR DDX21 NECTIN3 TLCD4 LANCL2 DNAJB11 ARRDC3 SARAF TOMM70 TET2 SYNCRIP SNX18 ING3 LNX2 SELENOS ANAPC16 OSTC ELAVL4 NAMPT ASF1A RPP14 TSEN15 BCKDHB IFT56 ARF4 PYROXD1 MAGEA12 CAB39 MIMS1 SNX4 HNRNPH2 SIRT1 TARS1 TRIB3 ZBTB41 ARL6IP6 MAP3K1 MINPP1 SERBP1 DCC PPTC7 SBNO1 TGFBR1 FAM13B FAM76B TSPYL1 CCP110 BTF3L4 PDE12 COMMD2 CPEB4 SHROOM3 ASNS KBTBD8 MZT1 DENND1B EIF1 CDK2AP2 C3orf38 SNX16 PRDM8 TTC14 TG GDAP2 TBCC NUDT11 GARS1 HMGN2 VPS36 TET3 ETNK1 B3GNT2 DGKI SC5D TRIM23 ZNF33B ZNF268 BLTP3A COMMD8 CREBRF ZNF512 ANGPTL4 TBPL1 MIER3 CCDC71L RAP2C RC3H1 SMNDC1 FBXW11 SELENOT LMBRD2 THUMPD1 TRAM1 ST6GAL2 SNX13 DEK CHORDC1 USP1 MAGT1 PI15 VTA1 ACVR2B CALR ATP6AP2 CANX XPOT H2AC6 EIF4E3 MRPL15 RPL30 TMEM267 NFYB KIF26B ARL6IP1 LARP4 SHOX2 SAMTOR CCDC6 TPD52 ALDH1L2 KITLG CERS2 SLC38A2 ARHGEF2 GPT2 TSN TMEM87B FAM76A ZNF407 MTO1 YOD1 DNER RO60 ALG14 TCEA1 CADM1 ANKRD44 KLHL42 DYNC1LI1 MXD1 RPN1 CACNA2D1 GOLT1B CD200 MINDY3 RMI1 CHM SOX4 RFXAP MAN1A1 CMTR2 SMAD5 HNRNPLL TMEM167A TSPYL4 HAND1 HYOU1 PNPLA8 TDP2 UBQLN2 PGBD2 ATL1 MORC3 WNK3 LY6G5B PTGER3 DDIT4 EPAS1 AMD1 TBL1XR1 FAM204A ZEB2 THAP5 MBLAC2 SNRPE LRRC40 SASS6 SLC39A14 FBXO5 LDLRAD4 NCOA2 MARCHF5 RNF170 GLS MYBL1 SLC33A1 KLHL7 CARS1 TSPAN13 UBE2D1 NUP58 CCDC112 AARS1 EMC7 GALNT1 TUBE1 DCTN4 INHBA CDKN2AIP PDCL3 FAM199X VEZT IPO11 MTHFD2L LRRC34 TRMO COIL NSL1 SLC25A32 ZFP1 PDZD8 C1orf53 KLHDC7B RORA DPYSL2 BLZF1 ZRANB2 ZNRF2 ZBTB11 TMEM181 SLC10A7 ARL5A DOK6 TRIM33 ZNF367 EEF1A1 RPRD1B SNX3 SKP1 PLCB1 MLLT11 TENT4B UBA2 VPS4B RPS6KB1 ARPC5 DDIT3 UMAD1 OSBPL11 KIF5B ARL5B HS6ST2 RNF38 ZDHHC21 CGRRF1 LRRC8D ZEB1 KPNA4 CERK TEFM C1QBP GTF3C4 EXTL2 POLR3B PCDH17 TRIM36 MSH2 SLC35A3 WSB2 MON1B PHAX FGFR1OP2 IRAK1BP1 HNRNPH1 SYS1 SLC25A46 N4BP2L2 C2orf69 RAB2A ASPH ASXL2 DPY19L4 AP4S1 NPTN HNRNPF KBTBD4 AEBP2 PLPPR4 COPS4 TBC1D23 FICD PNP LRP6 PPP1CB PRKACB TWF1 GOT1 DDX49 PRKAR2B MAGEA6 MYSM1 FLRT1 VMA21 CSNK1G3 SERINC1 TMEM33 ZNF281 CIPC DENND6A RPL39 PCBP2 RYBP PRPSAP2 ERO1B SEC62 SOCS4 EIF3J IREB2 PIGK TMEM123 KTN1 ZC2HC1A ATE1 ARGLU1 PWWP2A CXADR TXNDC9 SEC22B CISD2 PRKAR1A ARMCX1 RNF168 NBPF1 SLC6A15 CBLB PRKAA1 WARS1 YIPF5 MAK16 FAIM H2BC5 DACH1 EDEM3 AVEN KLHL24 DERL2 TSPYL5 TRMT13 RAB18 FAM107B HOMER1 RAB11FIP2 SEPTIN5 ZBTB34 WARS2 SPOPL CYB5R4 SYF2 WDFY1 ZFR ZDHHC15 RBM18 CHSY1 RAP1A MMP16 DCUN1D1 PAIP1 P4HA1 TIMM17A FLVCR1 CLVS1 MARCKS SEC11C LCOR PLPPR5 TTLL7 MSI2 DRC8 SPAST SSR1 VMA12 BIRC2 RGS7 ANKRD12 PTBP2 MAT2B DEPTOR STAG2 PIGH GPR180 MATCAP2 YEATS4 PIK3C2A ZBTB44 NANS HAPSTR1 COMMD10 TENM3 RIMOC1 KIF3A HTR1E TMEM126A ALG5 MOB4 SEC24D CCNY HERPUD1 FCHO2 SORBS2 LBR RSPRY1 DR1 ESD MPHOSPH6 PAK2 PDS5B PKIA ANKRD29 OXCT1 NARS1 MPZL3 NIP7 SPTLC1 MICU3 TMEM18 TLE4 PIKFYVE SCOC CHMP1B SEPTIN14 BPNT2 ITPRID2 SGCB ZNF622 WASL LRRN3 GMFB RNMT PSMD14 ZNF654 GRM8 UBE2E3 VPS13C ZNF107 DCPH1 ARHGAP9 GDAP1 LATS1 COMMD7 LYSMD2 PHF10 BMPR1A TMEM170A SPRED1 ADGRB3 SOX6 PLEKHA3 GCSH TAB2 HS2ST1 GET1 LUC7L3 LCLAT1 SLC1A4 CPSF6 DSCC1 SUCLA2 TMEM263 FNDC3B SCYL2 TLK1 MESD FAM217B BRD10 FAM91A1 KRT10 RASA2 SOS2 ZFX NUDT14 GOLM2 CAPZA2 ATP6V1A FBXO30 SESN2 ACADM ALCAM C12orf57 TAX1BP1 ZNF681 PARP11 NUDCD1 KNL1 ITFG2 TPRKB ATP11C SREK1 BRPF3 YWHAQ H2AZ1 CLINT1 AASDHPPT TMX2 CHMP5 FOXN3 TMTC3 GPALPP1 CTR9 CUL5 LYSMD1 SUCO SHPRH HNRNPA0 PJA2 NKAPD1 SMIM13 RAB39B ZCCHC10 FYTTD1 NHLRC3 CASD1 GREB1 WDR47 PSMD10 CNTN4 CNTNAP4 NELL1 ZBTB21 SPTY2D1 FZD6 E2F5 GFRA3 UBE2Q2 SMIM15 FBXO8 ST8SIA3 CCNT1 ZNHIT3 NNAT PTBP3 PDIA6 ZBTB38 SLC4A7 SLC1A2 MATR3 UBXN4
